Paper: PMC5209917
Source: Rummagene, which extracts columns of genes from supplementary tables. Genes are given as human symbols even where the study used another organism, and not in the table's order.

Column: 12864_2016_3425_MOESM3_ESM.xlsx-N0030_ground_truth_variants_wit-GENENAME
Genes (171): PRSS48, ZNF444, SECISBP2L, LRP1B, CTNNA1, OR51I2, DMD, NINL, NOTCH2, MAP7D1, GLT6D1, ERBB2, SLC38A10, PDE11A, NCOR1, SIGLEC12, CSMD1, NEB, C12orf56, ZNF598, TENT5C, RNASEL, SYNGR1, ARHGAP39, RAD50, MTAP, IL7R, SYNE1, COL4A3, SCNN1B, HSPBP1, TSLIG2, SLX4, LMOD3, COL1A2, TPK1, ERBB3, RAI1, ACADM, PDGFRA, LRPPRC, NCR3LG1, CDKN1B, CDH23, CLN5, SETBP1, CARD6, CHD9, EIF2AK4, USH1C, FGFR3, FLRT2, CIC, PROP1, CREB3L2, EXT1, PCDH15, NTRK3, FGFR4, JKAMP, APC, CCDC9, SF3A1, TDG, ASS1, SMPD1, TCF7L2, FLT3, UROD, XPC, BRCA1, ROS1, EP400, NOTCH1, ATP7B, OR10AD1, ACIN1, PKHD1, NTRK1, SOCS1, FZD3, EGFR, GAA, POLE, CCND1, EME2, MCOLN1, PRKDC, MEFV, ADGRG4, MYO7A, FHIT, ZNF687, INVS, F5, KIF1B, PTGFR, CELSR2, GOLIM4, ATR, GNPTAB, ELANE, TUBA3C, CEP290, JAK1, ZNF662, OXA1L, DOT1L, IFI44, ESR1, RNF43, PALLD, MTHFR, CSF1R, TET2, CUX1, NPC2, AMPD1, ERCC4, EXO1, PRX, SLC22A14, RGS9BP, RPGRIP1L, ALK, KEAP1, FLT4, PAH, EP300, GDPD4, GCDH, OTC, EBLN1, DNMT1, POMT1, ABCC8, GPSM2, DEFB126, EPHB2, ZNF34, PSORS1C2, PTCH2, C12orf60, DNMT3A, FANCI, ADAMTS2, IKZF3, IGHMBP2, PEBP4, NEK2, KMT2C, HERC1, KMT2D, PPFIBP2, ANTXR2, FANCD2, BCKDHA, COL4A4, AXIN2, BCOR, MED12, FGD4, ENG, NPAT, ABL1, BARD1, GFM2, ATM, DIS3L2, SRP72, WNK1
